Source: Rummagene, which extracts columns of genes from supplementary tables. Genes are given as human symbols even where the study used another organism, and not in the table's order.

Genes (7): CCN1 IGF1 IGF2 IGFBP1 IGFBP3 IGFBP4 IGFBP6
Column: ijo-43-03-0685.nxml--IGF_protein_family
Caption: used for detection of IGF related family in Hospicells. The results are listed in **Table II**  Expression of IGF related proteins by Hospicells using different methods such as gene array, protein array, RT-PCR analysis and immunocytochemistryIGF-IIGF-IIIGF-IRIGF-IIRIGFBP-1IGFBP-2IGFBP-3IGFBP-4IGFBP-6IGFBP-10

Paper: PMC3787860
